Paper: PMC12295817
Source: Rummagene, which extracts columns of genes from supplementary tables. Genes are given as human symbols even where the study used another organism, and not in the table's order.

Column: jof-11-00484.nxml-Table_1-Sample
Genes (6): NPM1, NPM2, NPM3, PRM1, PRM2, PRM3
